Paper: PMC13571911
Gene lists read by software from the paper's tables and supplementary files (Rummagene). Names were converted to human gene symbols, whatever the organism studied; row order is not kept.

Column: mmc1.docx-0-Gene
Genes (6): GAPDH IDO1 IFNG IL6 TGFB1 TNF
